Paper: PMC7179925
Source: Rummagene, which extracts columns of genes from supplementary tables. Genes are given as human symbols even where the study used another organism, and not in the table's order.

Column: pone.0231629.s011.docx-0-Gene_Symbol
Caption: The 100 F_ANOVA features selected from all types of transcripts (THCA-EL-All-F).(DOCX)  Click here for additional data file
Genes (86): ABHD6 AP5M1 ARMC8 ARSI BCL2 CCL17 CCN5 COL10A1 COL11A1 COX10 CYP26A1 DENND6A DEPTOR DHDH DNAJC3 DZIP3 EBAG9 FAM178B FAM241A FAP FASTKD1 FLT4 GIMAP6 GIMAP8 GRP HSD3B7 ING3 ISCA1 ITM2A IVL KMT5B KPNA5 LAD1 LEMD1 LRRC15 MIS12 MMP13 MTMR4 MTNAP1 MYBPH MYRIP NKX3-2 NUS1 P2RY8 PARP8 PCMTD1 PGGT1B PIK3R3 PLPP4 PNPLA8 PODNL1 PPP2R1B PPP6R3 RCBTB2 RETN RFLNA RFLNB RGCC RUNDC1 SLC33A1 SNRK SOCS2 SPCS2 SPCS3 SPHK1 SRPX2 SSC5D ST3GAL1 STARD13 STT3B SYBU SYNM TM4SF18 TMEM218 TMT1A TP53INP2 TSPYL5 UNC5CL USP33 VAT1 VEGFA XG ZBTB2 ZFAND4 ZNF518B ZSWIM6

Column: pone.0231629.s002.docx-0-Mapped_HGNC_symbol
Caption: be further explored for their potential biomarker capability in stage identification of PTC samples (**S2 Table**)  Transcripts with AUROC greater than 0.60 for differentiation between early and late stage samples.(DOCX)  Click here for additional data file
Genes (165): ACE ADAMTS2 ADIPOR2 ADPRH AEBP1 ARHGAP6 ASPN ATF7IP2 ATOSA B3GNT3 B3GNT9 BCAM BEX1 C16orf46 C1S CA4 CARD8 CCL17 CCN5 CD1A CD1C CD207 CD276 CD36 CDC42EP3 CENPV CERCAM CFAP53 CHI3L1 CKLF CLEC5A CNOT4 COIL COL10A1 COL11A1 COL12A1 COL1A1 COL1A2 COL3A1 COL5A1 COL6A3 COLEC12 COMP CPNE5 CTSK CXCL17 DCN DCSTAMP DCTN5 DEPTOR DHDH DUOXA2 EHD4 EXOC3L2 FAP FASTKD1 FBLN1 FBLN2 FCGBP FIBIN FLT4 FN1 FYRD1 GABRD GAS1 GBA2 GFPT2 GIMAP7 GKAP1 GRB10 GTF2E1 H4C9 HENMT1 HERPUD1 HYOU1 IQGAP2 ITGA11 ITGBL1 IYD KCNJ16 KDM4B KDR KLF15 LAD1 LAMP5 LIMD1 LOXL1 LRRC15 LUM MATN3 MCF2L MEDAG MFAP5 MMP13 MMP7 MRC1 MST1R MTFR1L MYBPH NECTIN3 NLK NMNAT3 NNMT NR1D1 NSMCE3 OGN OMD OR2W3 PAMR1 PARP8 PCOLCE PDZK1IP1 PIK3R3 PKIB PLAU PLEKHH1 PODN POGLUT1 POSTN PPP2R1B PPP6R3 RAB10 RAB30 RCN3 RETN RFLNB ROBO4 SEC62 SEMA3C SERPINF1 SFRP2 SFRP4 SH3BGRL3 SLX4IP SMAD7 SMOX SNAP29 SOCS2 SPON1 SRPX2 SSC5D STK33 SYBU SYNE1 TBC1D8 TBXA2R THAP9 THBS2 TM4SF18 TMEM119 TMEM79 TMEM88 TMEM92 TMX2 TNFAIP6 TOX2 TSPYL5 TWIST1 VCAN VEGFA ZFP1 ZNF518B ZNF594 ZNRF1 ZSCAN31

Column: pone.0231629.s013.docx-0-Gene_Symbol
Caption: been employed (see methods for details). The number of features was reduced to 27 (**S13 Table**)  27 transcripts (THCA-EL-CODO) selected using F_ANOVA at first step and a wrapper based approach combining human opinion dynamics optimizer and SVC at second steps.(DOCX)  Click here for additional data file
Genes (24): C3orf80 CLEC5A COX10 CTHRC1 CTSA GIMAP8 IVL LIPT2 MATN3 NKX3-2 PCDH12 PCOLCE PLP2 RCN3 RFLNA RUNDC1 S100A6 SPCS2 ST3GAL1 SULT2B1 TBX18 VAT1 XG ZFYVE19

Column: pone.0231629.s005.docx-0-Gene_Symbol
Caption: the key identified protein-coding genes, interaction analysis was performed in the STRING database [44] (**S5 Fig**)  List of 100 protein coding transcripts selected using F_ANOVA.(DOCX)  Click here for additional data file
Genes (100): ADAMTS14 AP5M1 ARMC8 ARSI ASPN BCL2 C16orf46 C18orf32 C3orf80 CARD8 CCL17 CCN5 CDADC1 CERCAM CNOT4 COL10A1 COL11A1 COX10 CYP26A1 DEPTOR DHDH DNAJC3 DRP2 DZIP3 EBAG9 FAM178B FAP FASTKD1 FCRLB FLT4 GFOD2 GIMAP6 GIMAP7 GIMAP8 GNA14 GNG7 HSBP1 HSP90B1 HSPA5 ID4 ITGBL1 ITM2A IVL KCNJ16 KMT5B LAD1 LEMD1 LIPT2 LRRC15 MATN3 MFAP5 MMP13 MRPS31 MTNAP1 MYBPH NECTIN3 NKX3-2 NUMB P2RY8 PARP8 PIK3R3 PLPP4 PODNL1 PPP2R1B PPP6R3 PRDM16 QSOX1 RAET1E RANBP10 RANBP17 RETN RFLNA RILPL2 RUNDC1 S100A4 SDR42E1 SERPINB7 SPATA18 SPCS2 SPCS3 SPHK1 SRPX2 SSC5D ST3GAL1 STARD13 STARD5 TM4SF18 TMEM218 TMEM79 TMEM88 TMT1A TP53INP2 TSPYL5 TXNDC15 UNC5CL VAT1 VEGFA XG ZBTB2 ZNF518B
